Paper: PMC9729291
Gene lists read by software from the paper's tables and supplementary files (Rummagene). Names were converted to human gene symbols, whatever the organism studied; row order is not kept.

Column: 41420_2022_1274_MOESM5_ESM.xlsx-TabS1-Gene_name
Caption: activator protein CDC20, were found to interact with SLFN5 (Fig. 2A; Supplementary Excel Files **1**)  Supplemental excel files
Genes (42): ARPC5, NIT2, PPP2R2A, COPE, SDHA, PSME2, ISCU, ANXA11, TRIM21, TOMM34, ACOT7, VBP1, PNPT1, KLC1, ZMAT2, DCTN5, CRIP1, NMI, LEO1, CDC20, EMC2, PPP5C, SLFN5, CSRP1, NAA10, PHF6, CLPX, PRMT1, DCTD, ORC2, LIMD2, ITLN2, ALDH18A1, PMPCB, PLEC, MT-CYB, MCCC2, HEXB, PSPC1, GSTO1, FDPS, ECH1
